Paper: PMC7482814
Gene lists read by software from the paper's tables and supplementary files (Rummagene). Names were converted to human gene symbols, whatever the organism studied; row order is not kept.

Column: thnov10p10531s2.xlsx-Table_S1-Unnamed_1
Caption: Supplementary tables  Click here for additional data file
Genes (142): ABL1 ACACA ACVRL1 ADAR AKT1 ANXA1 ANXA7 AR ARAF ARID1A ASNS ATM AXL BAD BAK1 BAP1 BAX BCL2 BCL2L1 BCL2L11 BID BRD4 CASP3 CASP7 CASP8 CAV1 CCNB1 CCND1 CDH1 CDH3 CDK1 CDKN1A CDKN1B CDKN2A CHEK2 CLDN7 COG3 COL6A1 COPS5 CTNNB1 DIABLO DUSP4 DVL3 EEF2 EEF2K EIF4E EIF4EBP1 EIF4G1 ENY2 ERBB2 ERBB3 ERCC1 ERRFI1 ESR1 ETS1 FASN FN1 FOXM1 G6PD GAB2 GAPDH GATA3 GSK3A HSPA1A IGF1R IGFBP2 INPP4B IRF1 IRS1 ITGA2 JAK2 JUN KAT2A KDR KIT MAP2K1 MAPK1 MAPK14 MAPK8 MAPK9 MRE11 MSH2 MYC MYH11 MYH9 NDRG1 NF2 NFKB1 NOTCH1 NRAS PARK7 PARP1 PCNA PDCD4 PDK1 PEA15 PECAM1 PRDX1 PRKAA1 PRKCD PTEN PTPN11 PXN RAB11A RAB25 RAD50 RAD51 RAF1 RB1 RBM15 RICTOR RPS6KA1 RPS6KB1 RPTOR SERPINE1 SETD2 SHC1 SLC1A5 SMAD1 SMAD3 SMAD4 SQSTM1 SRC STAT3 STAT5A STK11 STMN1 SYK TFRC TGM2 TP53 TP53BP1 TSC2 TUBA1B WWTR1 XBP1 XRCC5 YAP1 YBX1 YWHAB YWHAE YWHAZ

Column: thnov10p10531s2.xlsx-Table_S2-Table_S2_Differential_expression_gene_analysis_of_subtype-specific_alternative_polyadenylation_co-expressed_mRNAs
Caption: Supplementary tables  Click here for additional data file
Genes (41): ABCA12 ACACB ACVR1C ADH1A ADIPOQ AOC3 AQP7 CIDEC FHL1 G0S2 GLYAT GPAM GPD1 GYG2 HEPACAM HSD17B13 ITGA7 ITSN1 KCNIP2 KLB LEP LIPE LPL LVRN MMD PCK1 PCOLCE2 PLEKHG4B PLIN1 PLIN4 PNPLA2 PPARG RBP4 SERHL2 SH3D19 SLC19A3 SORBS1 SPINK8 TIMP4 TRARG1 TRHDE

Column: thnov10p10531s2.xlsx-Table_S3-Unnamed_1
Caption: Supplementary tables  Click here for additional data file
Genes (431): ABAT ABCB1 ACE ACVR1B ACVR2B ADAM8 ADCY2 ADCY5 ADM2 ADRA1A AGER AGK AICDA AKR1B1 AMACR AMOT AMPD3 ANGPTL4 ANO1 ANXA2 AOAH APEH ARRB2 ASGR1 ASIC1 ASPH ASRGL1 ASXL1 ATF3 ATP1B2 ATP2A2 AURKB BACE1 BAP1 BBC3 BMP1 BPI BRCA1 BRD2 BRD9 BRPF3 BST2 CA1 CACNA1D CACNA2D2 CALCR CAMK2D CAMK2G CARM1 CASP1 CASP2 CBS CCR8 CD160 CD163 CD200 CD22 CD3G CD47 CD55 CD6 CD69 CD7 CD80 CD8A CD8B CDH1 CDH11 CDH2 CDH3 CDK4 CDK7 CDK8 CEACAM3 CERK CHEK2 CHPF CHRNA5 CKB CLCN2 CLCN7 CLK3 CMKLR1 CNP CPM CRAT CREB1 CRHBP CRTC2 CSF1 CSF2RB CSF3R CSNK1D CSNK1E CSNK1G3 CSNK2A1 CTSD CTSH CUL3 CXCR4 CXXC5 CYP19A1 CYP2B6 DAGLB DKK1 DMD DMPK DNMT1 DPM2 DPP10 DPP4 DUSP10 DUT EDN2 EED EIF5A2 ELAVL1 EML4 ENAH EPHX2 ERAP2 ERBB3 ERCC2 ERG ESR2 ETV1 EZH1 F2RL2 FADS2 FAP FAS FASN FBXO11 FCGR2B FCGR3A FDFT1 FDXR FOSL1 FOSL2 FPR2 FST FYN GABBR1 GATA3 GCH1 GGCX GHR GJB1 GLB1 GLI2 GLMN GLRB GLS GNE GPR35 GPR55 GRHL2 GRIA2 GRK5 GRM8 GSK3A GUSB HAL HAX1 HBA2 HDAC1 HDAC11 HDAC4 HDAC7 HDAC9 HHAT HLA-DQB2 HMGCS2 HNRNPA2B1 HRH1 HS6ST2 HSD17B4 HSPA12B HSPA9 HSPE1 HTATIP2 ICA1 ICOSLG IDH1 IGFBP1 IL11RA IL12A IL12RB2 IL15 IL15RA IL17RB IL17RD IL17RE IL1R1 IL21R IL6 IL6R IL7 ILK IMPA2 IRF3 ITGA5 ITGAM ITGB7 ITGB8 ITPR1 JAK2 JAK3 KAT6B KCNT2 KDM2A KDM7A KIF26B KLK2 KLK6 KMO L3MBTL3 LDHA LILRB3 LIMK1 LONP1 LOX LPAR1 LPAR6 LPCAT1 LY6K MAGEC1 MAN2B1 MAN2B2 MANF MAP2K4 MAP2K7 MAP3K4 MAP3K6 MAP3K7 MAP3K9 MAP4 MAPK1 MAPK3 MAPK8 MAPK9 MAZ MCOLN3 MDM4 MECP2 MGLL MITF MKRN1 MLH1 MOBP MOG MSR1 MSRB1 MTA1 MTHFD2L MTMR1 MUC1 MUTYH MVD MYB NAALAD2 NAPEPLD NAT2 NCK1 NCSTN NEK6 NELL1 NISCH NLRC5 NOS3 NPPC NR1H2 NR1I3 NR4A3 NRG4 NRN1 NRP2 NUCB1 OGG1 P2RX7 P2RY14 PAOX PAWR PAX5 PDE3A PDE4D PDE5A PDE7A PDGFA PDGFB PDGFC PDK1 PFKFB2 PFKFB3 PHB1 PHKG2 PKMYT1 PLCB1 PLCG1 PLD1 PLOD1 PMEL POLD4 POLG POLR1A POLR1B POLR2G POMC PON1 PPAT PPOX PPP1CA PPT1 PRAME PRKCD PRKCG PRKD1 PRKG1 PRLR PRMT3 PRMT5 PROC PRSS8 PSCA PSMA1 PTCH1 PTGER3 PTGS1 PTGS2 PTH2R PTK2 PTPN6 PTPRC PTPRZ1 QPCT RAF1 RBP4 RBP5 RELA RENBP RHEB RIGI RNASEH2C ROBO4 ROR1 RPS6KA1 RPS6KA5 RUNX3 RXRB SCAP SCARB1 SCN8A SDC2 SENP1 SGCA SGCG SGK2 SH2B3 SIGLEC15 SLAMF7 SLC11A2 SLC12A1 SLC12A3 SLC37A4 SLC3A2 SLC44A4 SLC47A1 SLC5A1 SLC8A1 SLC9A1 SLCO3A1 SMAD2 SMAD4 SMC2 SMPD4 SNCG SRC SRD5A1 SRPK1 SSX2IP ST3GAL5 STK16 STK17A STK32B STK36 STK38L SUMO1 SUV39H1 SYVN1 TAOK3 TCIRG1 TDG TEP1 TERF1 TGFB2 THRB TIRAP TK2 TLN1 TMEM97 TNC TNFRSF14 TNFRSF17 TNFRSF1A TNFSF13B TPSD1 TREM1 TRIM24 TRIM37 TRIP10 TRPC1 TRPM1 TRPM4 TRPM8 TXN TXNRD1 UBE2E2 UCHL5 ULK3 UMPS USP14 USP33 USP8 VAMP2 VIPR1 WNK1 WT1 WWP1 YY1AP1 ZFAND5 ZNRF3

Column: thnov10p10531s2.xlsx-Table_S3-Unnamed_2
Caption: Supplementary tables  Click here for additional data file
Genes (432): ABAT ABCB1 ACE ACVR1B ACVR2B ADAM8 ADCY2 ADCY5 ADM2 ADRA1A AGER AGK AICDA AKR1B1 AMACR AMOT AMPD3 ANGPTL4 ANO1 ANXA2 AOAH APEH ARRB2 ASGR1 ASIC1 ASPH ASRGL1 ASXL1 ATF3 ATP1B2 ATP2A2 AURKB BACE1 BAP1 BBC3 BMP1 BPI BRCA1 BRD2 BRD9 BRPF3 BST2 CA1 CACNA1D CACNA2D2 CALCR CAMK2D CAMK2G CARM1 CASP1 CASP2 CBS CCR8 CD160 CD163 CD200 CD22 CD3G CD47 CD55 CD6 CD69 CD7 CD80 CD8A CD8B CDH1 CDH11 CDH2 CDH3 CDK4 CDK7 CDK8 CEACAM3 CERK CHEK2 CHN2 CHPF CHRNA5 CKB CLCN2 CLCN7 CLK3 CMKLR1 CNP CPM CRAT CREB1 CRHBP CRTC2 CSF1 CSF2RB CSF3R CSNK1D CSNK1E CSNK1G3 CSNK2A1 CTSD CTSH CUL3 CXCR4 CXXC5 CYP19A1 CYP2B6 DAGLB DKK1 DMD DMPK DNMT1 DPM2 DPP10 DPP4 DUSP10 DUT EDN2 EED EIF5A2 ELAVL1 EML4 ENAH EPHX2 ERAP2 ERBB3 ERCC2 ERG ESR2 ETV1 EZH1 F2RL2 FADS2 FAP FAS FASN FBXO11 FCGR2B FCGR3A FDFT1 FDXR FOSL1 FOSL2 FPR2 FST FYN GABBR1 GATA3 GCH1 GGCX GHR GJB1 GLB1 GLI2 GLMN GLRB GLS GNE GPR35 GPR55 GRHL2 GRIA2 GRK5 GRM8 GSK3A GUSB HAL HAX1 HBA2 HDAC1 HDAC11 HDAC4 HDAC7 HDAC9 HHAT HLA-DQB2 HMGCS2 HNRNPA2B1 HRH1 HS6ST2 HSD17B4 HSPA12B HSPA9 HSPE1 HTATIP2 ICA1 ICOSLG IDH1 IGFBP1 IL11RA IL12A IL12RB2 IL15 IL15RA IL17RB IL17RD IL17RE IL1R1 IL21R IL6 IL6R IL7 ILK IMPA2 IRF3 ITGA5 ITGAM ITGB7 ITGB8 ITPR1 JAK2 JAK3 KAT6B KCNT2 KDM2A KDM7A KIF26B KLK2 KLK6 KMO L3MBTL3 LDHA LILRB3 LIMK1 LONP1 LOX LPAR1 LPAR6 LPCAT1 LY6K MAGEC1 MAN2B1 MAN2B2 MANF MAP2K4 MAP2K7 MAP3K4 MAP3K6 MAP3K7 MAP3K9 MAP4 MAPK1 MAPK3 MAPK8 MAPK9 MAZ MCOLN3 MDM4 MECP2 MGLL MITF MKRN1 MLH1 MOBP MOG MSR1 MSRB1 MTA1 MTHFD2L MTMR1 MUC1 MUTYH MVD MYB NAALAD2 NAPEPLD NAT2 NCK1 NCSTN NEK6 NELL1 NISCH NLRC5 NOS3 NPPC NR1H2 NR1I3 NR4A3 NRG4 NRN1 NRP2 NUCB1 OGG1 P2RX7 P2RY14 PAOX PAWR PAX5 PDE3A PDE4D PDE5A PDE7A PDGFA PDGFB PDGFC PDK1 PFKFB2 PFKFB3 PHB1 PHKG2 PKMYT1 PLCB1 PLCG1 PLD1 PLOD1 PMEL POLD4 POLG POLR1A POLR1B POLR2G POMC PON1 PPAT PPOX PPP1CA PPT1 PRAME PRKCD PRKCG PRKD1 PRKG1 PRLR PRMT3 PRMT5 PROC PRSS8 PSCA PSMA1 PTCH1 PTGER3 PTGS1 PTGS2 PTH2R PTK2 PTPN6 PTPRC PTPRZ1 QPCT RAF1 RBP4 RBP5 RELA RENBP RHEB RIGI RNASEH2C ROBO4 ROR1 RPS6KA1 RPS6KA5 RUNX3 RXRB SCAP SCARB1 SCN8A SDC2 SENP1 SGCA SGCG SGK2 SH2B3 SIGLEC15 SLAMF7 SLC11A2 SLC12A1 SLC12A3 SLC37A4 SLC3A2 SLC44A4 SLC47A1 SLC5A1 SLC8A1 SLC9A1 SLCO3A1 SMAD2 SMAD4 SMC2 SMPD4 SNCG SRC SRD5A1 SRPK1 SSX2IP ST3GAL5 STK16 STK17A STK32B STK36 STK38L SUMO1 SUV39H1 SYVN1 TAOK3 TCIRG1 TDG TEP1 TERF1 TGFB2 THRB TIRAP TK2 TLN1 TMEM97 TNC TNFRSF14 TNFRSF17 TNFRSF1A TNFSF13B TPSD1 TREM1 TRIM24 TRIM37 TRIP10 TRPC1 TRPM1 TRPM4 TRPM8 TXN TXNRD1 UBE2E2 UCHL5 ULK3 UMPS USP14 USP33 USP8 VAMP2 VIPR1 WNK1 WT1 WWP1 YY1AP1 ZFAND5 ZNRF3
